Gene lists read by software from the paper's tables and supplementary files (Rummagene). Names were converted to human gene symbols, whatever the organism studied; row order is not kept.

Genes (987): AARD, ABCA2, ABCA6, ABCA8, ABHD5, ABI2, ABTB2, ACAP3, ACE, ACOT7, ACSL3, ACY3, ADAM11, ADAM12, ADAM19, ADAM22, ADAM9, ADAMTS2, ADAMTS4, ADAMTSL3, ADAMTSL4, ADAP1, ADCY3, ADGRL3, ADI1, ADO, ADORA1, ADRA1D, ADSS1, AEBP1, AFAP1L2, AFG1L, AGAP1, AGAP2, AGO3, AGPAT4, ALAS2, ALDH18A1, ALDH1A2, ALDH1L2, ALX4, AMD1, AMPD3, ANK1, ANKRD28, ANKS1B, ANLN, ANO2, ANO3, APBB1, APH1B, APLP1, APOD, AQP3, ARFGEF3, ARHGAP31, ARHGEF10, ARHGEF10L, ARHGEF37, ARL2, ARL2BP, ARSG, ARSJ, ASB13, ASB18, ASCL1, ASIC1, ASIC2, ASIC4, ASNS, ASPA, ASPDH, ATG101, ATP10B, ATP2B3, ATP5MJ, ATP6V0A2, ATP7B, ATRN, B3GALT5, B3GAT2, B3GNT6, B3GNT7, BACE1, BBS7, BCAR1, BCAS1, BFSP2, BGLAP, BMP4, BPGM, BRCA1, BRINP1, BRINP3, C10orf90, C1QL1, C1QL2, C1QL3, C1QTNF2, C1orf116, CA10, CA14, CA2, CACNA2D4, CACNG4, CADM4, CALCRL, CALHM5, CAMSAP2, CAPN5, CAPN6, CARNS1, CASKIN2, CASR, CCDC13, CCDC167, CCL11, CCN6, CCNA2, CCNB1, CCND1, CCNQ, CD70, CD9, CDC25C, CDC37L1, CDC42EP2, CDC7, CDCA3, CDCA8, CDH11, CDH6, CDK14, CDK18, CDO1, CDR2L, CDV3, CEMIP2, CENPB, CENPK, CENPM, CENPN, CENPV, CERS2, CETN2, CHADL, CHAF1A, CHD1, CHDH, CHN2, CHPT1, CHRM1, CHRNA4, CHRNE, CHST11, CHST3, CHST6, CHST8, CHTF18, CILK1, CIMAP1D, CKAP2, CKAP2L, CLDN11, CLDN14, CLEC3B, CLGN, CLXN, CMIP, CMTM4, CMTM5, CNKSR3, CNP, CNTN1, CNTN2, CNTN4, CNTN6, COBL, COL11A2, COL12A1, COL13A1, COL1A1, COL1A2, COL20A1, COL26A1, COL2A1, COL3A1, COL9A3, COLEC11, CORIN, CP, CPOX, CPQ, CPZ, CRCP, CREG2, CRYAB, CSMD3, CSPG4, CSPG5, CSRP1, CTNNA3, CTNNAL1, CYFIP2, CYP2J2, CYS1, DAPK2, DBNDD2, DCAF12L2, DCN, DCT, DDC, DDX25, DDX43, DDX59, DENND11, DENND2A, DERL3, DESI1, DGAT1, DHCR24, DHRS13, DICER1, DLG1, DLGAP5, DLK2, DLL1, DLL3, DMRTA1, DNAH10, DNAH5, DNAH7, DNAI2, DNAJA4, DNAJB2, DNM3, DOCK3, DOCK5, DOCK6, DOCK9, DOHH, DPH5, DPP10, DPP6, DPYD, DSCC1, DTD1, DUSP15, DUSP9, DYNC2LI1, DYNLL2, E2F8, ECT2, EDA2R, EFEMP1, EFHD1, EFNB3, EFR3B, EFS, EHD3, EIF1B, ELFN2, ELOVL4, ELOVL6, EMB, EME1, EMID1, EMILIN3, EML1, ENDOD1, ENPP2, ENPP6, EPB41, EPB41L1, EPB41L2, EPB41L3, EPCAM, EPN2, ERMN, ETNK2, ETNPPL, ETV1, EXO1, EXOG, EXTL1, EXTL2, FA2H, FAH, FAM114A1, FAM149A, FAM163A, FAM169A, FAM178B, FAM180A, FAM3C, FAM89A, FANCA, FANCD2, FAR1, FBLN7, FBN1, FBXO17, FBXO36, FBXO7, FCHSD2, FEM1B, FEZ1, FGF22, FHL2, FIGNL1, FKBP1A, FMNL2, FNTA, FNTB, FOXM1, FRMD4A, FRMD5, FRMD7, FRYL, FSD1, FYN, G0S2, GAB1, GABRA3, GALE, GALNT10, GALNT13, GALNT16, GALNT3, GALNT6, GAMT, GAS2, GBP6, GFOD1, GFOD2, GFRA1, GFRA2, GGCT, GJB1, GJC3, GLRB, GLTP, GMDS, GNA12, GNAT1, GNB4, GNE, GNG12, GNG13, GNG8, GNPTAB, GNPTG, GP1BB, GPAT3, GPATCH11, GPR158, GPR17, GPR37, GPR62, GPR75, GPRASP3, GPRC5B, GPT2, GRB14, GRHPR, GRIA3, GRIK3, GRIK4, GRIN3A, GRXCR2, GSDME, GSN, GSS, GSTP1, GSX1, GSX2, GTF2H4, GUCY2F, H2AC16, H2AC18, H2AC20, H2BC10, H2BC17, H2BC6, H4C6, H4C9, HAPLN2, HCN2, HEATR3, HHATL, HIF1AN, HIP1, HIP1R, HOXD1, HPCAL4, HR, HROB, HS3ST1, HTR5A, HYPK, IBSP, IFFO1, IFIT2, IGF2, IGSF8, IGSF9B, IL17D, IL17RB, IL1RAP, IMP4, INAVA, INF2, INHBC, INPP5B, INPPL1, INSC, INSYN2B, IQCJ, IRX1, ISG20, ITGA8, ITGAD, ITGAV, ITGB4, ITGB7, ITGB8, ITIH2, ITIH5, ITPR2, JAM3, JMY, JOSD2, KANK1, KATNAL1, KAZN, KBTBD7, KCND2, KCNH8, KCNIP3, KCNJ16, KCNK1, KCNK10, KCNMB4, KCTD13, KCTD15, KCTD4, KHDRBS2, KIAA0930, KIAA1549, KIF13A, KIF13B, KIF18B, KIF19, KIF2C, KIF5A, KIFC1, KL, KLC3, KLHDC4, KLHL13, KLK6, KNDC1, KNTC1, KRT1, KRT17, LAD1, LARP6, LBH, LCORL, LDB3, LDLR, LGI3, LGR5, LHFPL3, LIG1, LIMS2, LINGO3, LIX1L, LLPH, LMCD1, LMNB1, LMO1, LNX1, LOX, LPAR3, LPO, LRFN2, LRRC17, LRRC42, LRRC4C, LRRC8B, LRRN1, LRRN3, LRRTM1, LRRTM3, LRRTM4, LSAMP, LTK, LUM, LYPD1, LYPD3, LYPD6, MACROD2, MAFA, MAG, MAGEH1, MAGI2, MAL, MAP1A, MAP1LC3B, MAP4, MAPK8IP1, MAPKAP1, MARVELD3, MATN1, MATN2, MATN4, MB21D2, MBNL2, MBP, MC4R, MC5R, MCF2, MCM10, MCM5, MCM6, MDK, ME3, MEGF11, MFAP4, MICAL3, MICALL1, MIF4GD, MIGA1, MINDY1, MINK1, MKX, MMP15, MMP16, MMP17, MMP23B, MOBP, MOG, MPZ, MRGPRF, MRPS18B, MSC, MTAP, MTMR7, MYBL1, MYBPC1, MYCL, MYLK3, MYO1D, MYRF, MYT1, NAP1L5, NAV2, NCALD, NCAM2, NCEH1, NDRG1, NECAB2, NEFL, NELL2, NEO1, NEU4, NEUROG2, NFASC, NGB, NHSL2, NINJ2, NKAIN1, NKX2-2, NKX2-8, NKX6-2, NLGN3, NMNAT2, NMRAL1, NMRK1, NOB1, NOL3, NOP53, NPSR1, NPTX2, NRDC, NRG2, NRTN, NTN1, NUDT17, NUDT18, NUDT8, NUF2, NUP210, NXPH1, OBI1, OLFM2, OLIG1, OLIG2, OMP, ONECUT2, OPALIN, OPCML, OSBPL6, OTUD7B, P3H4, PABIR1, PACS2, PALM2AKAP2, PANK3, PAPSS1, PARVB, PBK, PCBD1, PCBP4, PCDH15, PCDH20, PCDH7, PCDHB11, PCDHB2, PCDHB4, PCDHGB6, PCMTD2, PCNX3, PCOLCE, PCSK1N, PCYT2, PDCD4, PDE4B, PDGFRA, PDLIM2, PDZRN4, PELI1, PHF12, PHF6, PHLDA3, PHLDB1, PHOSPHO1, PID1, PIGQ, PIGZ, PIK3R3, PINK1, PKD2L1, PKIA, PLAAT1, PLAAT3, PLCB1, PLEKHA1, PLEKHB1, PLEKHH1, PLEKHM1, PLEKHN1, PLIN3, PLK1, PLP1, PLPP4, PLXNB3, PNLIP, PODN, POLG, POPDC1, PPFIA3, PPFIBP1, PPFIBP2, PPP1R14A, PPP1R14C, PPP1R16B, PPP1R17, PPP2R3A, PPP3R2, PPP4R4, PRC1, PRELP, PRICKLE1, PRIM1, PRIM2, PRKCB, PRKCQ, PRKG1, PRKG2, PROKR1, PRR11, PRR16, PRR18, PRR5L, PRSS41, PRSS50, PSIP1, PSRC1, PSTPIP2, PTER, PTGER2, PTK7, PTOV1, PTPDC1, PTPRO, PUS7, PUS7L, PVALB, PYCR1, QDPR, QPCT, R3HDM1, RAB27B, RAB33A, RAB37, RAB39B, RAB4A, RABGAP1L, RACGAP1, RAD51, RAD54L, RALGPS1, RAP1GAP, RAP1GAP2, RAP2A, RAPGEF1, RAPGEF4, RASGRF1, RASL12, RCN1, RECQL, RFC3, RFTN1, RGS6, RHBDL2, RHOU, RHPN2, RICTOR, RIMBP3, RIPPLY2, RLBP1, RND2, RNF122, RNF128, RNF220, RNF43, RNF7, ROCK1, RPRM, RRAS2, RRM1, RRM2, RSAD2, RTKN, RTL4, RUNX2, RXRG, RYR3, S100A1, S100A13, S100A14, S100A16, S100A3, S100A4, S1PR5, SAMD4B, SAPCD1, SAPCD2, SAXO6, SCD, SCEL, SCFD2, SCN1A, SCRG1, SDC3, SDR42E1, SECISBP2L, SELENOI, SEMA3E, SEMA4D, SEMA4F, SEMA5A, SEMA6A, SEPTIN4, SEPTIN5, SEPTIN8, SERINC2, SERPINA3, SERPINB1, SERPIND1, SERPINE2, SGCD, SGCZ, SGK2, SH3BP4, SH3D19, SH3GL3, SH3RF1, SHC4, SHISA7, SHISA8, SHROOM2, SHROOM3, SI, SIKE1, SIRT2, SIX4, SLAIN1, SLC12A2, SLC13A4, SLC16A8, SLC1A1, SLC22A23, SLC22A3, SLC22A6, SLC24A4, SLC25A13, SLC27A6, SLC35F1, SLC41A2, SLC44A1, SLC45A3, SLC48A1, SLC4A1, SLC4A8, SLC5A11, SLC6A13, SLC6A19, SLCO3A1, SLITRK1, SLITRK3, SLITRK4, SLPI, SMARCB1, SMOC1, SMTNL2, SMYD2, SNTG1, SNX11, SNX15, SNX22, SNX25, SNX30, SNX32, SORCS3, SOWAHA, SOX10, SOX3, SOX6, SOX8, SP7, SPA17, SPC24, SPON1, SPSB1, SPSB4, SRD5A1, SRPK3, SRPX2, SSH3, SSTR1, SSTR3, ST18, ST8SIA1, STAM, STEAP1, STK32A, STK33, STK39, STMN4, STRN, STXBP6, SULF1, SULF2, SYCE2, SYCP3, SYDE2, SYNJ2, SYNPO, SYTL5, SZT2, TACC2, TAF9B, TAFA4, TBC1D14, TBC1D19, TBC1D22B, TBC1D23, TBC1D5, TBC1D8, TBC1D9B, TBX18, TCEAL5, TCEAL6, TCF7L2, TCFL5, TDRD7, TF, TFEB, TLCD3A, TM7SF3, TMCC1, TMCC3, TMEM100, TMEM108, TMEM121, TMEM132B, TMEM132C, TMEM132D, TMEM132E, TMEM151A, TMEM163, TMEM179, TMEM196, TMEM200B, TMEM255A, TMEM255B, TMEM26, TMEM266, TMEM40, TMEM9, TMF1, TMOD1, TMPRSS5, TNFRSF13C, TNPO1, TNR, TNS3, TP53INP2, TPD52L2, TPPP, TPPP3, TPX2, TRAF4, TRAK2, TRIM27, TSGA13, TSHZ3, TSPAN2, TSPO2, TUB, TUBB4A, TYW5, UBAP1, UBE2J2, UBL3, UBR3, UCN, UGDH, UGT8, UHRF1, UNC80, URI1, URM1, USP16, USP24, USP32, USP54, UST, UTP14C, VAMP1, VAT1L, VCAN, VIPR2, VLDLR, VMP1, VPS13B, VSTM2B, WASF1, WDHD1, WFIKKN1, WNT10A, WNT4, WNT6, XKR5, XPO6, XRCC3, XYLT1, YTHDC2, ZCCHC17, ZCCHC24, ZDHHC14, ZDHHC15, ZDHHC2, ZDHHC23, ZFHX4, ZFP41, ZNF276, ZNF281, ZNF365, ZNF462, ZNF579, ZNF648, ZNF791, ZZEF1
Column: ALZ-21-e70830-s005.xlsx-Table_S8-Unnamed_3

Genes (1029): A3GALT2, A4GALT, ABCA4, ABCB1, ABCC4, ABCC6, ABCC9, ABCG2, ABLIM1, ACACB, ACE2, ACER2, ACKR4, ACOT9, ACSS3, ACTA2, ACTN1, ACTN4, ACTR3, ACVRL1, ADAM10, ADAMTS8, ADAMTS9, ADAMTSL2, ADCY4, ADGRA2, ADGRE5, ADGRF5, ADGRG3, ADGRG6, ADGRL2, ADGRL4, ADH1C, ADIPOR1, ADM, ADORA2A, AFAP1L1, AFDN, AGFG1, AHNAK, AHR, AJUBA, AKAP12, ALKBH2, ALOX12, AMDHD1, AMMECR1, ANGPT2, ANGPTL4, ANKRD37, ANO1, ANO6, ANPEP, ANTXR2, ANXA1, ANXA11, ANXA2, ANXA3, ANXA5, ANXA6, ANXA7, AOC3, APBB2, APCDD1, APLN, APLNR, APOA1, APOL2, APOLD1, APOOL, AQP11, ARHGAP18, ARHGAP28, ARHGAP29, ARHGEF15, ARHGEF5, ARID5A, ARL4A, ARMC10, ARPC3, ART3, ASB4, ASCC3, ASPN, ATOX1, ATP10A, ATP11C, ATP13A5, ATP7A, AURKB, AVPI1, B3GNT2, BAG2, BAMBI, BCAM, BCHE, BCL10, BCL6B, BEND5, BEST1, BGN, BICDL2, BMPR2, BMX, BNIP2, BNIP3L, BOK, BPIFB1, BSG, BSPRY, BTBD7, BTF3, C12orf57, C16orf89, C1QTNF9B, C1orf54, C8G, CA4, CA5A, CALML4, CALR3, CALU, CAPG, CAPN12, CARD10, CASP6, CASP7, CASP8, CASQ2, CAST, CAV1, CAV2, CAVIN1, CAVIN2, CAVIN3, CCDC125, CCDC126, CCDC141, CCDC85A, CCL19, CCL20, CCM2L, CCNG2, CCR10, CD109, CD151, CD248, CD27, CD2AP, CD300LG, CD320, CD34, CD40, CD55, CD69, CD93, CDC42EP3, CDC42EP5, CDH5, CDHR4, CDK1, CDKN2A, CDKN2B, CDKN3, CEACAM1, CEBPD, CFI, CGNL1, CHEK2, CHIC2, CHMP2B, CHRNB1, CHST9, CIMAP1B, CISH, CKS1B, CKS2, CLCA2, CLDN5, CLDN6, CLEC14A, CLEC1A, CLEC1B, CLEC9A, CLIC5, CLIC6, CLINT1, CMTM8, CNN2, CNOT12, CNOT6L, COBLL1, COL14A1, COL18A1, COL28A1, COL4A1, COL4A2, COL4A3, COX4I2, COX7B, COXFA4L2, COXFA4L3, CPA1, CR1L, CREM, CRISPLD1, CRK, CRTAP, CRYBB3, CRYBG3, CSF3, CSRP2, CTHRC1, CTNNA1, CTNNB1, CTSW, CTTNBP2NL, CUTC, CXCL2, CXCR4, CYP39A1, CYP8B1, CYSLTR2, CYTL1, CYYR1, DAB2, DAPL1, DBH, DCBLD1, DDI2, DDX10, DEF6, DEGS2, DENND2C, DENND3, DENND5B, DERA, DES, DGKA, DGKH, DHX40, DLC1, DLL4, DMGDH, DNAH6, DNAJC10, DNAJC2, DNASE1L1, DNMT3B, DOK4, DPP4, DRAM2, DRC9, DTX3L, DUSP22, DUSP23, DUSP6, DYSF, E2F7, EBF1, ECE1, ECM1, ECM2, ECSCR, EDN3, EEF1A1, EEF2KMT, EFCC1, EFNA1, EGFL7, EGFL8, EGFLAM, EHD2, EIF3E, EIF3H, EIF3M, ELF1, ELK3, ELK4, EMCN, EMP1, ENDOU, ENG, ENOX2, ENPEP, ENPP3, EPAS1, EPHB4, EPOR, EPS8L2, ERG, ERICH1, ESAM, ESM1, ESYT1, ESYT2, ETS1, ETS2, EVA1B, EXOC3L1, EXOC5, EXOC6, F2R, F2RL1, F2RL3, F5, FAM110D, FAM111A, FAM124B, FAM162B, FAM43A, FAP, FAR2, FBLN5, FBXL12, FBXL8, FCHO2, FEM1C, FERMT2, FGD5, FGFBP1, FGFR4, FILIP1, FILIP1L, FKBP10, FKBP7, FKBPL, FLI1, FLNA, FLNB, FLRT2, FLT1, FLT4, FLVCR2, FN1, FOXC1, FOXF1, FOXF2, FOXL2, FOXQ1, FREM1, FRK, FRMD4B, FUT4, FXYD5, FYRD1, FZD4, FZD6, G6PC1, GABPB1, GADD45A, GALNT15, GALNT18, GARIN1A, GARIN4, GASK1B, GATA2, GATA3, GBE1, GBP2, GBP5, GBP6, GCHFR, GCNT2, GDPD3, GGACT, GIMAP1, GIMAP1-GIMAP5, GIMAP4, GIMAP6, GIMAP8, GINM1, GIPC3, GJA4, GJA5, GJC1, GLIPR2, GLYATL3, GMNN, GNG11, GNG5, GOLIM4, GPCPD1, GPER1, GPR143, GPR4, GPRC5A, GRB10, GRB7, GRK5, GRP, GSTM1, GSTT2, GTF2E2, GYPC, H2AC4, H3C13, HAUS1, HBP1, HDAC7, HEG1, HELZ2, HEPH, HHEX, HIC1, HIGD1B, HLA-A, HMCN1, HMG20B, HMGCS2, HOPX, HPRT1, HSD3B7, HSF4, HSPA12B, HSPB1, HSPB2, HSPB8, HSPG2, HTR2A, HTRA3, HYAL2, ICAM2, IER5L, IFI44, IFIH1, IFITM2, IFITM3, IFNAR1, IGBP1, IGF1R, IGFBP1, IGFBP7, IGSF5, IL13RA1, IL15, IL17RC, IL17RE, IL1R1, IL20RB, IL27RA, IL2RG, IL3RA, IL6, IMPDH1, INSL3, INSR, IPMK, IQGAP1, IRF7, IRF9, IRX3, ISM1, ISYNA1, ITGA1, ITGA2B, ITGA4, ITGB1, ITGB3BP, ITM2A, ITPR1, ITPRIP, ITSN2, JAG1, JAG2, JAK2, KANK3, KANK4, KCNA5, KCNE3, KCNG2, KCNJ14, KCNJ15, KCNJ2, KCNJ8, KCNK5, KCNMB1, KCNQ1, KCNRG, KCP, KCTD10, KDR, KIAA1217, KIF26A, KITLG, KLF11, KLHL4, KLRG1, KTI12, LALBA, LAMA1, LAMA4, LAMA5, LAMB1, LAMB2, LAMC1, LBP, LDHA, LDLRAD3, LEF1, LEPR, LIMS1, LIPC, LIPT2, LMBR1, LMNTD1, LMO2, LNX2, LOXL2, LOXL4, LPAR6, LRP8, LRRC18, LRRC32, LRRC55, LRRC8C, LSR, LTA4H, LTBP4, LURAP1L, LUZP1, LY6G5C, LY75, LYPLA1, LYSMD3, LZTS1, MAGIX, MALL, MALT1, MAMSTR, MAN2A1, MANSC1, MAOA, MAP4K2, MAPK12, MARVELD1, MARVELD2, MBD2, MECOM, MEF2A, MEGF6, MEOX1, MFSD2A, MFSD6L, MGP, MGST2, MICB, MIPOL1, MLKL, MMP25, MMP28, MMRN1, MMRN2, MOGAT2, MOSPD1, MPP1, MPP7, MPRIP, MRTFB, MSMP, MSRB3, MSX1, MTFR1, MTMR6, MTUS1, MUC13, MUSTN1, MYCT1, MYH10, MYL11, MYL12A, MYL4, MYL6, MYL9, MYLK, MYO1B, MYO1E, MYOF, MYZAP, N4BP3, NAA38, NAALAD2, NAMPT, NCAPH, NCK1, NET1, NHERF2, NIBAN1, NID1, NID2, NLRC3, NME2, NMI, NOCT, NOD1, NODAL, NOMO1, NOS2, NOS3, NOSTRIN, NOTCH4, NOTUM, NOX4, NOXO1, NPM1, NPR1, NPR3, NR1H3, NRBP1, NRIP1, NRP1, NSA2, NSMCE1, NT5DC1, NUBPL, NUDT14, NUP37, NXN, NXPE2, OAS1, OCLN, ODC1, OFD1, OGN, OR2AT4, OR2V1, OSBPL9, OSMR, OSTC, P2RY14, PAK1IP1, PALM2AKAP2, PALMD, PAPLN, PAQR5, PARD6G, PARP9, PAWR, PCDH1, PCDH12, PCDH19, PDCD10, PDE2A, PDE5A, PDE7B, PDGFD, PDIA5, PDLIM1, PEAR1, PECAM1, PGLYRP1, PGM1, PGM5, PHACTR2, PHACTR4, PHF7, PHLDB2, PIEZO2, PIK3R6, PIP5K1A, PIP5K1B, PIR, PKN3, PLA1A, PLA2G2F, PLEKHG5, PLEKHH2, PLK2, PLP2, PLPP6, PLS3, PLTP, PLVAP, PLXND1, PNPLA6, PNRC2, POLK, POLR2K, POMC, POMP, POP5, POU2AF1, PPEF1, PPIC, PPM1J, PPP1R13B, PPP1R2, PRAMEF8, PRCP, PRELID2, PREP, PREX2, PRICKLE3, PRKCH, PRKD2, PRND, PROCR, PROM1, PROP1, PRRG2, PSMA8, PSMC3IP, PSORS1C2, PTBP3, PTGES, PTGFRN, PTGIS, PTGS2, PTPN12, PTPRB, PTPRG, PTPRK, PTPRM, RAB11FIP1, RAB12, RAB13, RAB29, RAB42, RAD51AP1, RAD51B, RAI14, RALY, RAMP2, RAP1B, RAPGEF5, RAPGEF6, RASD1, RASGRP3, RASIP1, RASSF1, RASSF3, RASSF9, RBMS2, RBP1, RBP7, RBPMS, RD3, RDM1, REC8, REM1, RET, RFLNA, RFLNB, RGL1, RGS12, RGS3, RGS5, RHOBTB1, RHOC, RHOD, RHOJ, RIGI, RIPK1, RIPOR1, RIPPLY3, RMND5B, RNASEH2C, RNF144B, RNF183, RNF19A, ROBO4, ROCK2, RPAP3, RPF1, RPH3AL, RPL17, RPL23, RPL27, RPL31, RPL35, RPL37, RPL38, RPL39, RPL4, RPS16, RPS18, RPS24, RPS27L, RPS6KA3, RPS7, RPSA, RRAS, RTP4, RXFP4, SAMD9L, SAV1, SCARB1, SCARF1, SCGB3A1, SDCBP, SDCBP2, SEC61B, SEC61G, SECTM1, SELE, SELENOP, SELP, SEM1, SEMA3G, SEMA4C, SEMA7A, SEPTIN1, SEPTIN10, SERPINA1, SERPINB6, SERPINB9, SERPINH1, SERTAD1, SESTD1, SGMS1, SGMS2, SGPP2, SH3BGRL, SH3BP5, SH3TC2, SHE, SHROOM1, SHROOM4, SIGIRR, SLAIN2, SLC16A1, SLC16A11, SLC16A13, SLC16A2, SLC16A4, SLC16A9, SLC19A3, SLC22A8, SLC23A3, SLC25A20, SLC25A24, SLC2A1, SLC30A1, SLC31A1, SLC31A2, SLC35B3, SLC35D2, SLC35F2, SLC38A11, SLC38A2, SLC38A5, SLC39A10, SLC39A8, SLC3A2, SLC40A1, SLC43A3, SLC52A2, SLC5A5, SLC5A6, SLC66A2, SLC67A1, SLC6A20, SLC6A6, SLC7A1, SLC7A5, SLC9A2, SLCO1A2, SLCO1B3, SLCO1C1, SLCO2A1, SLFN12L, SLFN5, SLK, SMAD6, SMOC2, SMTN, SNAI2, SNRK, SNRPB2, SNTB2, SNX7, SOD3, SOX13, SOX17, SOX18, SOX7, SPATA4, SPATA6, SPMIP8, SPOCK2, SPON2, SPTBN1, SRMS, SRPRA, SSU72, ST3GAL1, ST3GAL6, ST8SIA4, ST8SIA6, STAP2, STARD13, STC1, STEAP4, STK3, STOM, STOX1, STRA6, SUGT1, SYAP1, SYNJ2BP, SYT15, SYTL4, TACR3, TAF7, TAGLN2, TAMALIN, TANGO6, TAX1BP3, TBC1D1, TBC1D2, TBX1, TBX2, TBX3, TBX4, TBXA2R, TCAF2, TCEA1, TCEA3, TCEAL9, TCF15, TCF23, TCP11L2, TEAD2, TEAD4, TECRL, TEK, TES, TFPI, TFPI2, TFRC, TGFB1I1, TGFBR3, THBD, THSD1, TIAM1, TIE1, TIMM10B, TIMP1, TINAGL1, TIPE1, TJP1, TLNRD1, TM4SF1, TMEM123, TMEM154, TMEM204, TMEM45A, TMEM71, TMEM88, TMEM98, TMIGD1, TMOD3, TMOD4, TMTC2, TNFAIP1, TNFRSF10A, TNFRSF11B, TNFRSF18, TNFRSF25, TNFRSF8, TNFSF10, TNS1, TNS2, TPD52L1, TPK1, TRIB3, TRIM16, TRIM25, TRIM5, TRIM56, TRIM6-TRIM34, TRIM69, TRIOBP, TRIP10, TRPM6, TSC22D1, TSHZ2, TSPAN13, TSPAN18, TSPAN5, TTC32, TTC7B, TTR, TUT7, TXN, TYMS, UACA, UBALD2, UBE2D3, UBE2L6, UBXN10, UBXN2A, UNC45B, UQCC3, USHBP1, USP18, USP3, USP43, USP53, USP6NL, UTP14A, UTRN, VAMP5, VANGL1, VEGFC, VIL1, VIM, VSIG2, VTN, VWA1, VWA3A, VWF, WDR86, WEE1, WFDC1, WNT5B, WWC2, WWTR1, XAF1, XIAP, YBX3, YES1, ZAP70, ZDHHC20, ZFAND2A, ZFP69, ZIC3, ZNF277, ZNF366
Column: ALZ-21-e70830-s005.xlsx-Table_S8-Unnamed_4

Paper: PMC12580855 (part 2 of 2)
